Paper: PMC9194657
Gene lists read by software from the paper's tables and supplementary files (Rummagene). Names were converted to human gene symbols, whatever the organism studied; row order is not kept.

Column: main.nxml--Gene
Caption: PCR was performed as described previously.16 A list of PCR primers is shown in **Table 2**  Primers Used for Real-Time Reverse-Transcribed Quantitative PCRELF3FOXA1GATA3KRT13KRT14PPARGGAPDH
Genes (7): ELF3 FOXA1 GAPDH GATA3 KRT13 KRT14 PPARG
